Paper: PMC12820040
Gene lists read by software from the paper's tables and supplementary files (Rummagene). Names were converted to human gene symbols, whatever the organism studied; row order is not kept.

Column: 41467_2025_67437_MOESM4_ESM.xlsx-Fig_2i-Unnamed_1
Genes (6): RPS18, RPS15, RPS20, RPL17, RPL26, RPS5
